Source: Rummagene, which extracts columns of genes from supplementary tables. Genes are given as human symbols even where the study used another organism, and not in the table's order.

Genes (9): GAPDH, NLRC4, GSDMD, STAT1, GBP5, IFIT3, NLRP3, HSPD1, ZBP1
Column: nihpp-2024.05.11.593693v2.nxml-Table_1-Protein

Paper: PMC11118447
